Gene lists read by software from the paper's tables and supplementary files (Rummagene). Names were converted to human gene symbols, whatever the organism studied; row order is not kept.

Genes (12): KRT1 KRT10 KRT14 KRT15 KRT16 KRT17 KRT18 KRT3 KRT4 KRT5 KRT7 KRT9
Column: 12913_2018_3426_MOESM1_ESM.docx-12-Access
Caption: All survey data were entered into a Microsoft Access 20**1**  MOH Needs Assessment Tool. Non-Communicable Diseases Needs Assessment Tool used in this study. (DOCX 93 kb)

Paper: PMC6080524
